Gene lists read by software from the paper's tables and supplementary files (Rummagene). Names were converted to human gene symbols, whatever the organism studied; row order is not kept.

Genes (31): BRCA2, KRAS, FAT4, FBXW7, CDK12, RB1, PCLO, LRRK2, TP53, SMAD4, FAT1, ARID2, KMT2D, IDH1, APC, PIK3R1, PIK3CA, AMER1, RNF213, PTEN, CTNNB1, EGFR, ALB, KEL, ATRX, LRP1B, AXIN1, ARID1A, NF1, ATM, BRCA1
Column: fonc-10-602817.nxml--Gene
Caption: in CCLE, we have used similar dataset generated in (22). The genes listed in **Table 1**  Mutational spectrum of the 17 cancer lines used in the studyFrequency, %APCTP53KRASLRP1BFAT4FBXW7PIK3CASMAD4ATMAMER1CTNNB1ALBPCLOARID1AAXIN1ARID2KMT2DRB1NF1BRCA1BRCA2FAT1LRRK2RNF213CDK12PTENEGFRPIK3R1ATRXKELIDH1

Paper: PMC7758533
